Source: Rummagene, which extracts columns of genes from supplementary tables. Genes are given as human symbols even where the study used another organism, and not in the table's order.

Genes (594): AARS1, ABHD17B, ACACB, ACAD8, ACBD6, ACD, ACSL3, ACSS2, ACTA2, ACTR1A, ADAT1, ADGRB2, ADGRF3, ADIPOR1, AGFG2, AIF1, AIFM2, ALDH1L2, ALDH8A1, ALDOC, ALS2, ANGPTL6, ANKRD37, ANKS1A, ANXA7, AOC2, AOC3, AP2A1, AP2S1, AP3D1, APBA3, APH1A, ARF5, ARFGAP3, ARG2, ARHGAP18, ARHGEF11, ARL15, ARVCF, ASAP2, ASB1, ASB13, ATAD1, ATF3, ATF4, ATG4D, ATOX1, ATP6AP2, ATP6V0A2, ATP6V0D1, ATP6V1A, ATP7B, ATP8B2, ATPAF2, ATRAID, ATXN1, ATXN7L1, B3GNT2, B4GALT1, BAG3, BCAT1, BCL2A1, BCL9, BLOC1S6, BNIP3, BORCS6, BRI3, BSG, C1QA, C2, C2CD2, C3, CA14, CAMTA1, CARS1, CBX1, CCDC127, CCDC77, CCL27, CCNI2, CCNQ, CCRL2, CD48, CD70, CD83, CDC34, CDK20, CDK5R1, CDKN2B, CDYL2, CEBPB, CEBPG, CELSR3, CENATAC, CGN, CHAC1, CHD1L, CHMP2B, CHP1, CLCN6, CLIC4, CLN8, CLPP, CNOT12, COQ10B, CPLX3, CPNE6, CRADD, CREB3, CSF1, CSNK1E, CTNNA1, CTU2, CUL9, CYSTM1, CYTH1, DAAM1, DAG1, DCAF11, DDIT4, DDX41, DGKE, DHRS13, DHX32, DNAJB1, DNAJC4, DNER, DNMT3B, DOP1B, DPYSL2, DQX1, DUSP2, DUSP22, DUSP3, DUSP5, DVL2, EFNB3, EGLN3, EIF2AK3, EIF2S2, EIF4EBP1, ELK1, ELL, EMB, EMILIN1, ENO1, ENOSF1, ENSA, ENTPD4, ENTPD6, EPB41L2, EPHA8, ETS2, EVI5L, EVL, EXT2, FAAH, FAM162A, FAM174A, FAM8A1, FANCF, FANCG, FAS, FBF1, FBLIM1, FBXL19, FBXO11, FBXO3, FLYWCH1, FNIP1, FOXO3, FUCA2, FYN, GAB3, GAD1, GALNT3, GALT, GAPDH, GARRE1, GARS1, GCHFR, GEMIN2, GINM1, GLRX2, GLRX3, GNB1, GNL1, GNL3L, GNPDA1, GNPNAT1, GOLGA7, GPI, GPR137, GPR155, GPR65, GRHPR, GRN, HABP4, HAGHL, HARBI1, HDHD5, HERPUD1, HINFP, HIVEP2, HLX, HMX2, HOMEZ, HOXB4, HPS1, HS3ST3B1, HSPA1L, HSPA2, ICAM1, IDS, IER3, IGF2R, IGFBP2, IHO1, IL1RAP, IL23A, IL6R, IMMT, INHBE, INPP5B, INSIG2, ISCA2, ISG15, ITGA10, ITGAM, ITM2C, JUNB, KCMF1, KCNC1, KCNIP3, KCNK6, KCTD13, KDM2B, KDM3A, KDM4B, KDM4C, KDM6B, KDM7A, KIAA0930, KIAA2013, KIF13B, KIF1C, KIF5C, KLC2, KLF11, KLHL3, KMT2E, KMT5C, KREMEN1, KYNU, LAMP2, LCT, LGMN, LIX1L, LMAN1L, LMNA, LONP1, LPCAT4, LPIN1, LRRC42, LRRC75A, LY9, M6PR, MAB21L3, MACROD1, MAFF, MAFK, MAP2K2, MAP3K3, MAPT, MARS1, MBOAT7, MCF2L, MCTP1, MDM2, MEAK7, METTL27, METTL4, MFGE8, MGAT5, MIMS2, MINDY2, MLX, MMS19, MOK, MPEG1, MPRIP, MRPL39, MSMP, MTFMT, MVD, MXI1, MYG1, MYO1A, MYO1B, MYO1C, MYO5B, NAB2, NAGLU, NBEAL2, NCF2, NCKIPSD, NDST1, NELFCD, NEMP1, NEURL3, NFATC1, NFE2L1, NFE2L2, NFKB2, NGEF, NHERF1, NICN1, NISCH, NOL4L, NPC1, NPC2, NPHP3, NQO2, NRIP2, NSMCE4A, NUBP1, NUBPL, NUCB1, NUDT7, ODAD4, ORAI2, OSBPL5, OTX1, P4HA1, P4HA2, P4HB, PACSIN3, PAQR4, PAQR6, PAQR8, PATJ, PCBP4, PCGF2, PCID2, PCK2, PCSK4, PDCD6, PDK1, PDP1, PDXK, PELI3, PER1, PEX26, PEX5, PFKL, PGK1, PGM2, PGPEP1, PHC1, PIDD1, PIGF, PIGG, PIK3CG, PKLR, PLAAT4, PLAGL1, PLAU, PLEK, PLEKHA8, PLEKHG2, PLEKHH3, PLOD3, PMAIP1, POC1B, POFUT4, POLR1H, POMK, POR, PORCN, PPM1B, PPM1J, PPME1, PPP1R3E, PRELID1, PREP, PSAT1, PSPC1, PSPH, PTCH1, PTGES2, PTPMT1, PTPN23, PTPRF, PTPRS, QPCTL, QSOX1, QSOX2, RAB20, RAB24, RAB33B, RAB39A, RAB3GAP1, RAB6A, RAB9A, RAD23A, RDH11, RFK, RGS10, RHOQ, RIOX2, RMC1, RNASEH2C, RNF13, RNF181, RNF5, RPP21, RSBN1, RUNDC1, RYBP, SACK1G, SALL2, SAMD8, SAMD9L, SAMTOR, SAP30, SARS1, SBF1, SCAMP1, SELENOK, SEPTIN9, SERAC1, SERPINB1, SESN2, SESTD1, SEZ6L2, SFT2D1, SGF29, SGSM2, SHC1, SHMT2, SIGMAR1, SIKE1, SIRAL2, SLAMF1, SLC10A6, SLC12A7, SLC1A4, SLC1A5, SLC25A1, SLC25A25, SLC25A36, SLC26A6, SLC2A1, SLC2A3, SLC2A6, SLC2A8, SLC35F6, SLC3A2, SLC4A2, SLC68A1, SLC7A11, SLC7A5, SLC9A5, SLIT3, SMPD1, SMYD2, SNX27, SNX3, SPACA9, SPG11, SPINDOC, ST13, ST14, STARD5, STARD9, STAT4, STK40, STX11, STX6, STXBP1, SUFU, SWI5, TACC2, TADA1, TAF10, TANC1, TEC, TEF, TERF2IP, TEX15, TFDP2, TGFBR2, TIMM10B, TINF2, TJP2, TKT, TMCO6, TMEM129, TMEM140, TMEM163, TMEM170B, TMEM181, TMEM237, TMEM267, TMEM41B, TMEM63B, TMX2, TNFRSF18, TNFSF10, TNFSF15, TNFSF9, TNNC1, TNR, TNXB, TOLLIP, TOMM20, TOMM34, TPI1, TPM2, TRAF4, TRAPPC1, TRAPPC6A, TRIB3, TRIM3, TRIM8, TRIOBP, TRIP10, TRIT1, TRPC1, TSG101, TSPAN13, TSPAN3, TSPAN31, TSPO, TSPYL5, TST, TTC17, TTC38, TTC39A, TTC39B, TUBB6, TUBG1, TUBGCP2, TUBGCP6, TULP3, TVP23A, TXNIP, UBE2E2, UBE2L6, UFSP2, ULK3, UNK, USP28, UST, UVRAG, VEGFA, VGLL4, VIPAS39, VMA22, VOPP1, VPS26C, VPS37A, VSIG10, WDFY1, WDR20, WDR26, WDR54, WDR91, WSB1, WWOX, XPA, XRCC1, YARS1, ZBTB4, ZBTB5, ZDHHC9, ZFYVE19, ZFYVE21, ZHX2, ZMYM2, ZMYND8, ZNF169, ZNF282, ZNF292, ZNF385C, ZNF394, ZNF608, ZNF654, ZNF672, ZNF76, ZNF768, ZNF821, ZNF831, ZNHIT3
Column: Table_4.xlsx-5_-_lightcyan1-Gene_Symbol

Genes (664): ABCB10, ABCB7, ABCE1, ABHD5, ABL2, ABLIM1, ACACA, ACAP2, ACOX1, ADCK1, AEBP2, AFF1, AFF2, AFF4, AGO1, AGO2, AGO3, AKAP10, AKAP11, ALMS1, AMFR, AMMECR1L, ANK2, ANKHD1, ANKRD13A, ANKRD28, ANKRD52, ANKS6, APAF1, APC, AQR, ARAP2, ARCN1, ARHGAP35, ARID1B, ARID2, ARL5B, ARMH3, ARNT, ASCC3, ASH1L, ASXL2, ATAD2B, ATE1, ATF6, ATG16L1, ATG2B, ATM, ATP10D, ATP11A, ATP11B, ATP11C, ATRN, ATRX, ATXN1L, ATXN2, ATXN2L, ATXN7, AUTS2, AVL9, AZIN2, BACE1, BAG5, BAZ1B, BCL2L13, BCORL1, BDP1, BIRC6, BLTP3A, BLTP3B, BMPR2, BRAP, BRD10, BTAF1, C2CD3, CACUL1, CAMSAP1, CASP8AP2, CBFA2T2, CBL, CBX2, CCDC141, CCDC142, CCDC174, CCDC186, CCDC8, CCDC88C, CCNT1, CCNT2, CDC42SE2, CDK17, CDS2, CECR2, CELF1, CELSR2, CENPF, CENPO, CEP104, CEP295, CEP350, CEP68, CEP85L, CHD1, CHD4, CHD5, CHM, CHSY1, CKAP5, CLASP1, CLASP2, CLCN3, CLCN5, CLOCK, CLTC, CNNM3, CNOT1, CNOT6L, CPD, CREB1, CRKL, CRTC3, CRYBG3, CSDE1, DAPK1, DCAF1, DCP1A, DCP2, DCUN1D1, DDHD1, DDX3X, DDX6, DENND10, DENND4A, DENND4C, DGCR2, DGKH, DHRS9, DHX36, DHX8, DLG1, DLG5, DMXL1, DNAJB13, DNAJC13, DNMBP, DOCK2, DOP1A, DOT1L, DPP8, DPY19L3, DPY19L4, DSG2, DTX4, DUSP19, DYNC1H1, DYNC1LI2, DYNC2H1, DYRK1A, E2F3, EDEM3, EEA1, EEF2K, EFR3A, EFR3B, EIF4EBP2, EIF4G3, ELK4, EMSY, ENDOD1, ENTPD7, EPM2AIP1, ERAP2, ERC1, ERCC4, ERCC6, ERCC6L2, ERLIN2, ESYT2, ETNK1, ETV3, EXD2, EXOC5, EXOC6B, EXTL3, EYA3, FAF2, FAM111B, FAM168A, FAM168B, FAM20B, FAM76B, FAM91A1, FANCC, FASN, FBRSL1, FBXO10, FBXW11, FBXW8, FEM1B, FER, FHIP2A, FLNB, FNBP1, FNDC3B, FOXJ3, FOXN2, FRS2, FRYL, FSD1L, FTO, FUBP3, GABPB2, GANC, GAPVD1, GARIN1B, GBF1, GEN1, GGCX, GIGYF2, GLG1, GNA13, GNS, GOLGA3, GPATCH2L, GPATCH8, GPD2, GPR107, GSK3B, GTF3C4, HDAC4, HEATR5A, HEATR5B, HECTD1, HIC2, HIPK1, HIPK3, HLCS, HMG20A, HMGXB4, HOOK3, HP1BP3, HUWE1, HYCC1, HYCC2, ICE1, IDE, IFNLR1, IL12RB2, INTS2, INTS7, INTU, IPO7, IPO9, IQGAP2, IRF4, IRGQ, ITFG2, JMJD1C, KANSL3, KAT6A, KAT7, KBTBD8, KCNC4, KCNQ5, KCTD10, KCTD20, KHSRP, KIAA0040, KIAA0319L, KIAA1549, KIF13A, KIF16B, KIF5B, KLHL18, KLHL42, KPNA1, KRABD2, LAMC1, LANCL1, LARP1, LARP4B, LCOR, LCORL, LHFPL4, LIN7C, LMLN, LNPEP, LONRF2, LRBA, LRCH3, LRP6, LRRC8B, LTN1, LYST, MAGI3, MAML1, MAN1A2, MAP4, MAPKBP1, MARCHF7, MBD5, MBLAC2, MBNL3, MBTD1, MCC, MCU, MDM4, MED1, MED13, MED13L, MEF2A, MEF2C, MGA, MIB1, MICAL3, MIDEAS, MIER3, MKI67, MKS1, MLXIP, MMS22L, MOB1B, MON1B, MRTFB, MTCL2, MTF1, MTMR4, MTMR9, MTR, MTX3, MVB12B, MYO5A, MYO9A, MYRF, MYSM1, N4BP2, NAA25, NCOA1, NCOA2, NCOA6, NCOR1, NEDD9, NF2, NFAT5, NFATC3, NFIA, NFXL1, NHSL1, NIN, NIPBL, NLN, NLRC5, NPAT, NR2C2, NR4A2, NR6A1, NRAS, NSD1, NSD3, NUFIP2, NUMA1, NUP188, NUP58, NUP98, NUTM1, OCRL, OPN3, OSBPL8, OTOGL, OTUD7B, OXR1, OXSR1, PACSIN1, PAFAH1B2, PAG1, PALM2AKAP2, PAPOLA, PATL1, PBRM1, PCGF5, PDPK1, PDPR, PDZD8, PEAK1, PHACTR4, PHC3, PHF12, PHF3, PHF6, PHIP, PHKB, PHLPP2, PHTF2, PIAS2, PIGN, PIK3C2A, PIK3CA, PIK3R4, PIKFYVE, PIP4K2B, PJA2, PLAGL2, PLEKHO2, POFUT1, POGZ, PPARGC1B, PPHLN1, PPIP5K2, PPM1F, PPP1R10, PPP1R12A, PPP1R16B, PPP6R3, PPTC7, PRDM10, PRDM2, PRKAR2A, PRKCA, PRKCE, PRKDC, PRPF8, PRR14L, PRRC2A, PRRC2B, PSEN1, PSME4, PTBP2, PTBP3, PTEN, PTPN11, PTPN4, PUM2, QKI, RAB26, RAB3GAP2, RAB43, RABGAP1, RABGEF1, RABIF, RAD54L2, RAI1, RALGAPA1, RALGAPB, RANBP10, RANBP2, RAPGEF2, RBBP5, RBM15, RBM26, RBM33, RBM41, RC3H1, RC3H2, RCBTB1, RCOR1, REEP3, RERE, REST, REV3L, RFWD3, RFX7, RHBDD1, RICTOR, RIPK1, RLIM, RNF169, RNF216, RNF38, ROCK1, ROCK2, RPRD1A, RPRD2, RREB1, RTTN, RUBCN, SACS, SAMD4B, SBNO1, SCAI, SCMH1, SCN2A, SENP1, SENP5, SEPTIN2, SETD5, SETD7, SETDB2, SETX, SGTB, SH2B3, SH3PXD2B, SHOC2, SHPRH, SIK3, SIN3A, SIPA1L2, SKIC3, SLC35B4, SLC39A9, SLC41A1, SLC44A1, SLC4A5, SLC7A1, SLC9A6, SLC9A9, SLMAP, SLX4, SMAD5, SMARCC1, SMC1A, SMC5, SMCHD1, SMCR8, SMG1, SMG6, SMG7, SNX27, SNX29, SOCS7, SP1, SP3, SPECC1L, SPTLC1, SRPK1, SRRM2, SS18, SS18L1, SSH1, ST6GAL1, STAG2, STK4, STON2, STRN, STRN3, STYX, SUCO, SUPT16H, SYMPK, SYNJ2, TAB3, TACC1, TAF2, TANC2, TAOK1, TBC1D4, TBL1XR1, TBL2, TBX20, TCAIM, TCERG1, TCF12, TCF20, TERT, TET2, TET3, TGFBR1, THAP9, TLN2, TMCC3, TMEM131, TMEM184B, TMEM214, TMEM87B, TMOD2, TMTC3, TMX3, TNKS, TNKS2, TOGARAM1, TPCN1, TPP2, TPR, TRAK1, TRAPPC8, TRIM25, TRIM33, TRIM37, TRIM68, TRIO, TRIP11, TRIP12, TRPM7, TSC1, TTBK2, TTLL5, TTYH3, TUBGCP3, TULP4, TWNK, TXLNG, UBE2J1, UBE3B, UBE4A, UBN2, UBR1, UBR2, UBR3, UBR5, UBXN2B, UGGT1, ULK2, USF3, USP22, USP24, USP31, USP34, USP37, USP38, USP45, USP53, VCL, VCPIP1, VPS13A, VPS13B, VPS13C, VPS53, VWA8, WASHC4, WDR62, WDR7, WIPF2, WNK1, WNK3, WRN, WWC2, XIAP, XPO5, XPR1, XRN1, YARS2, YOD1, YTHDC2, YTHDF3, ZBTB21, ZBTB38, ZDHHC17, ZDHHC20, ZFR, ZFYVE26, ZKSCAN1, ZKSCAN2, ZKSCAN8, ZMAT3, ZMIZ1, ZMYM3, ZMYM4, ZNF106, ZNF157, ZNF235, ZNF236, ZNF24, ZNF283, ZNF367, ZNF398, ZNF41, ZNF451, ZNF473, ZNF484, ZNF518A, ZNF518B, ZNF609, ZNF664, ZNF827, ZSCAN22
Column: Table_4.xlsx-6_-_cyan-Gene_Symbol

Genes (71): ABCB8, ACOX3, ANKLE2, ARID1A, ATP7A, BICRAL, BLTP2, CABLES2, CAMKK2, CHD8, CMKLR1, CREBBP, CYFIP2, DSTYK, EP300, EP400, EPG5, FAM193A, FOXJ2, FREM1, GGA2, GGA3, GTF3C2, H6PD, HECTD4, HEG1, HERC1, HERC2, HIP1, HMGXB3, INO80D, IQSEC1, ITPKB, ITPR2, ITPR3, KATNIP, KDM3B, KMT2A, KMT2C, KMT2D, KSR1, MAML2, MAU2, MDN1, MEF2D, MTMR3, MTPN, NCOR2, NFRKB, OSBP, PHYKPL, PLXNB3, PRDM15, SEC16A, SLC9A7, SMURF1, ST3GAL1, ST3GAL2, TCF4, TNRC6C, TRRAP, TSC22D1, TSHZ1, TTN, UBN1, UBR4, VEZF1, VPS13D, ZC3H7B, ZIC5, ZZEF1
Column: Table_4.xlsx-7_-_plum1-Gene_Symbol

Genes (468): AAK1, ACAD11, ACTR2, ACTR3, AFG2A, AGPS, AIMP1, ANKRD13C, AP3B1, AP4E1, AP5M1, APPBP2, ARHGAP8, ARL5A, ASF1A, ASH2L, ASNSD1, ATG5, ATP2B1, ATP5PB, ATP5PF, ATP6V1C1, AZIN1, B3GALNT2, B3GNT5, BCAP29, BCAS2, BCLAF1, BMS1, BOLA3, BRIX1, BTF3L4, BZW1, C12orf43, C1D, CAB39L, CAND1, CAPZA2, CASP3, CCAR1, CCDC146, CCDC34, CCDC47, CCDC59, CCDC90B, CCNE2, CCT6A, CDC123, CDK1, CDKL2, CEBPZ, CELF2, CENPL, CEP192, CEP63, CHAMP1, CHORDC1, CHRAC1, CNBP, CNKSR3, CNOT10, CNOT11, CNOT2, CNOT6, COG2, COG6, COIL, COMMD1, COMMD2, COMMD3, COMMD8, COPS5, COX16, CSE1L, CSTF3, CTNNB1, CUL1, CWC27, CYCS, CYFIP1, CYRIB, DARS1, DCUN1D2, DDX1, DDX18, DDX20, DDX46, DENND6A, DENR, DHDDS, DHX15, DHX29, DNAI4, DNAJA1, DNAJC2, DNTTIP2, DPH6, DR1, DROSHA, DSCC1, DSN1, DTD2, DUSP11, DUT, DYNC1I2, DYNC1LI1, EAPP, EED, EIF3A, EIF3J, EIF5B, ELP2, ELP3, ELP4, EPC2, ERCC8, ESD, ESF1, EXOSC1, EXOSC2, EXOSC9, FAIM, FAM149B1, FAM185A, FASTKD2, FASTKD5, FKBP1A, FKTN, FNTA, G3BP2, GALK2, GAPT, GAR1, GIN1, GLMN, GLO1, GLS, GMNN, GNAI3, GNL3, GOLT1B, GON7, GPATCH1, GTF2A2, GTF2H5, GYG1, HAUS2, HAUS3, HDAC2, HEATR1, HELQ, HERC6, HIKESHI, HMGB1, HMGB3, HMGN3, HNRNPA2B1, HNRNPA3, HNRNPD, HNRNPDL, HNRNPK, HNRNPR, HSD17B4, HTATSF1, ICE2, IFT52, IFT88, IMMP1L, IMPACT, INTS8, IQCC, KATNA1, KCNH7, KHDRBS1, KNL1, KPNB1, KRR1, L2HGDH, LARP7, LHX2, LIPT1, LLPH, LNX1, LRRC40, LSM14A, LSM4, LSM5, LSM6, LUC7L2, LYRM7, MALSU1, MAP2K6, MAPK14, MAPKAPK5, MATR3, MBD2, MED17, MED4, MED6, METAP1, METTL16, METTL21A, MFAP1, MINDY3, MINPP1, MIPEP, MIS18A, MKKS, MMADHC, MMUT, MORF4L1, MORN2, MOSPD1, MPHOSPH10, MROH8, MRPL1, MRPL22, MRPL33, MRPL50, MRPS18C, MRPS9, MS4A7, MSH2, MSH3, MTMR6, MTPAP, MTRES1, MTREX, NAA15, NAA16, NAA35, NAALADL1, NAE1, NANS, NDUFA12, NDUFAF4, NDUFB5, NDUFV2, NEK4, NIPA2, NKAPD1, NOC3L, NOL11, NOL8, NOL9, NOP58, NSMCE2, NT5C2, NUCB2, NUCKS1, NUDCD2, NUP107, NUSAP1, OCIAD1, ODR4, OMA1, ORC3, OSGIN2, OTULIN, PAFAH1B1, PAK2, PALB2, PANK2, PCMT1, PDCL3, PDS5B, PDSS1, PEX3, PFDN1, PHOSPHO2, PIGP, PIGW, PIK3CB, PLK1, PLRG1, PLS1, PMS1, POFUT3, POLB, POLR1F, POLR2B, PPA2, PPID, PPIG, PPIL4, PPP1CC, PPP1R2, PPP2CA, PPP2CB, PPP2R2A, PPP2R5E, PPP4R3A, PRKAA1, PRMT9, PRP4K, PSMD11, PSMD12, PSMG2, PTCD3, PTS, PUS3, PYURF, RAB14, RAB21, RAD17, RAD50, RAD51C, RAMAC, RBBP4, RBBP6, RBM44, RBM45, RBMX, RBPJ, RCN2, RINT1, RIOK2, RMI1, RNF11, RNF139, RNF168, RO60, RPAP3, RPF1, RPF2, RPP30, RRN3, RRP15, RSRC1, RTF2, RWDD1, SAAL1, SAP30BP, SCAND3, SCFD1, SCOC, SCP2, SDAD1, SEC22B, SEC23IP, SEC24B, SELENOF, SELENOT, SENP6, SEPTIN7, SEPTIN8, SETMAR, SF3B3, SKA1, SKAP1, SKP1, SLC18B1, SLC25A24, SLC35F5, SLC4A1AP, SLTM, SMNDC1, SMU1, SNRNP27, SNRPA1, SNRPB2, SNRPG, SNW1, SNX5, SPAST, SPCS3, SPOP, SPOPL, SPTLC2, SRD5A1, SRP9, SRSF10, SRSF3, SRSF7, SSB, SSR1, STAG1, STOX1, STRBP, STT3A, STXBP4, SUDS3, SYNCRIP, SYPL1, TADA2A, TAF15, TAF1A, TAF1B, TAF3, TAF9, TBK1, TCEA1, TCTN2, THAP12, THOC1, TIGAR, TIGD2, TIGD7, TLK1, TMED7, TMEM106B, TMEM126A, TMEM126B, TNPO3, TOM1L1, TOP1, TOR1AIP1, TRA2B, TRAM1, TRAPPC11, TRIAP1, TRMT13, TRNT1, TSLIG3A, TSN, TTC27, TTK, TWF1, TXNDC15, TXNL4B, TYW5, U2SURP, UBA5, UBE2K, UBE2L3, UBE2V2, UBE3A, UBLCP1, UBXN8, UCHL3, UFM1, UGP2, UPF3B, USP15, USP16, UTP15, VBP1, VDAC3, VPS26A, VPS29, VPS35, VPS4B, WDR12, WDR3, WDR47, WEE1, XPO1, XPO4, XRCC2, XRCC5, XRN2, YIPF5, ZBED8, ZC3H13, ZC3H8, ZCCHC8, ZDHHC6, ZNF143, ZNF639, ZNF684, ZNF706, ZNF713, ZNF789, ZNF829, ZNHIT6, ZRANB2, ZYX, ZZZ3
Column: Table_4.xlsx-8_-_lightcyan-Gene_Symbol

Genes (193): AASDH, ACTB, AKAP9, ANGEL2, ANKAR, ANKRD42, AP4S1, ARB2A, ARFGEF1, ARFIP1, ARGLU1, ASIC5, B3GLCT, BLNK, BROX, C5, CAPN14, CAPRIN2, CASD1, CAT, CATSPERT, CCDC187, CCDC39, CCDC73, CD164, CDK13, CDKAL1, CDKN2C, CEP250, CEPT1, CERT1, CMTR2, CNST, CPLANE1, CTCF, CTR9, CUL4B, DARS2, DBR1, DCT, DDX17, DSE, EEIG1, EHD3, EIF2AK1, EIF4A2, EIF4ENIF1, ELK3, EML4, EPC1, EXOC2, FAM13B, FBXL17, FEM1C, FGR, FMNL3, FNDC3A, FPGT, FRA10AC1, GABPB1, GAS6, GCFC2, GFM2, GGPS1, GRK7, GTF2I, GUCY1A2, GUF1, HNRNPH1, HNRNPH3, HPS5, IKZF5, IL7, IRAK3, KCNAB1, KCNK13, KLHL6, KMT5B, LINS1, LPXN, LRIF1, MALT1, MAN1A1, MBD4, MCCC1, MED7, MFSD8, MLLT10, MRE11, MSANTD2, MSL2, MTIF2, MTM1, MTMR2, MYNN, N4BP2L2, NCBP3, NFIB, NFYC, NIF3L1, NSF, OAS2, OSGEPL1, PABPC1, PATZ1, PCMTD1, PDE7A, PEAR1, PHTF1, PKD2L2, PKN2, PMP22, PMS2, POLI, PPIL6, PPP3CA, PRKCD, PRKCH, PRSS12, PTP4A2, QDPR, QRSL1, QTMAN, RABGGTB, RASGRP3, RBKS, RDX, RESF1, RFESD, RGS18, RHBDF2, RIOK3, RIPOR3, RPS6KB1, RTN4IP1, RUFY2, SACM1L, SCAF8, SCCPDH, SESN3, SF3B1, SLC30A1, SMARCE1, SMURF2, SNX6, STK17A, STK17B, SUPT4H1, SUSD1, SYNC, SYNRG, TDO2, TDRD3, TEKT3, TGS1, THOC2, TLR10, TMEM156, TMEM248, TMEM260, TNFSF11, TRDMT1, TRIM36, TTC13, TTC14, TUT7, TXLNB, UBOX5, UPF2, USP47, USP6NL, USPL1, VPS8, WBP2NL, WDR5B, ZBED11, ZCCHC4, ZFP2, ZFP3, ZMYM6, ZNF184, ZNF227, ZNF23, ZNF280C, ZNF287, ZNF502, ZNF615, ZNF638, ZNF655, ZNF75D, ZNF790, ZRANB3, ZSCAN30
Column: Table_4.xlsx-9_-_salmon-Gene_Symbol

Paper: PMC12063356 (part 2 of 2)
